Paper: PMC11057423
Gene lists read by software from the paper's tables and supplementary files (Rummagene). Names were converted to human gene symbols, whatever the organism studied; row order is not kept.

Column: MCO2-5-e549.nxml-TABLE_1-TLRs
Genes (6): TLR7, TLR4, TLR9, TLR5, TLR2, TLR3
